Paper: PMC5122427
Source: Rummagene, which extracts columns of genes from supplementary tables. Genes are given as human symbols even where the study used another organism, and not in the table's order.

Column: oncotarget-07-38762-s003.xlsx-Tabelle1-Tab_SII_Cell_line_mutations_detected_by_amplicon_and_whole_exome_approach_Chr_chromosome_Pos_position_WE_whole_exome
Caption: by whole exome sequencing could also be detected in the current amplicon sequencing approach (**Supplementary Table S2**)
Genes (5): EGFR, EPHA2, ERBB3, IGF1R, NTRK2

Column: oncotarget-07-38762-s008.xlsx-All-results-Unnamed_2; oncotarget-07-38762-s002.xlsx-Coverage-Gene
Caption: were amplified in a multiplex PCR using 224 tagged primer pairs, designed by Fluidigm (**Supplementary Table S7**)
Genes (6): EGFR, EPHA2, ERBB3, IGF1R, NTRK1, NTRK2

Column: oncotarget-07-38762.nxml--Gene
Caption: After first data processing, including read trimming, alignment and SNV calling, **1**  Novel mutations detected in receptor tyrosine kinasesEPHA2NTRK1EGFRERBB3IGF1R
Genes (5): EGFR, EPHA2, ERBB3, IGF1R, NTRK1
